Source: Rummagene, which extracts columns of genes from supplementary tables. Genes are given as human symbols even where the study used another organism, and not in the table's order.

Genes (5): IL4 IL17A IL5 IL13 TSLP
Column: fimmu-11-01134.nxml--Factor
Caption: AR. The summary of their effects on particular components of AR is available in **Table 1**  Key molecular factors contributing to airway remodeling (in particular—the factors that are aimed by currently available or investigated biological therapies of asthma)IgEIL-4IL-5IL-13IL-17TSLP

Paper: PMC7314989
